Paper: PMC11233972
Source: Rummagene, which extracts columns of genes from supplementary tables. Genes are given as human symbols even where the study used another organism, and not in the table's order.

Column: mmc1.pdf-0-Stage_I
Genes (14): ADGRL3, CDKN2A, KEAP1, LRFN2, NLRP4, PDZRN3, PLPPR4, RNF216, RXFP3, SLC8A1, SLITRK3, ZNF423, ZNF521, ZNF831

Column: mmc1.pdf-0-Stage_II
Genes (13): ADGRG4, CDH10, CSMD3, EPHA6, FBXL7, GRIN2A, HS3ST4, NCKAP5, NF1, PCDH17, RB1, TSHZ2, USH2A

Column: mmc1.pdf-0-Stage_III
Genes (13): COX10, DCSTAMP, ERICH3, FGFR1, FSHR, IGSF22, KRAS, LRRC7, PIK3CA, TAS2R1, TMEM200A, TP63, USP29

Column: mmc1.pdf-1-Adenocarcinoma
Genes (13): ADGRG4, ADGRL3, ANK2, CDH10, ERICH3, GRIN2A, LRRC66, LRRC7, PCDH17, SLITRK3, TKTL2, ZNF536, ZNF831

Column: mmc1.pdf-1-Large_cell_carcinoma
Genes (12): FSHR, GRIN2B, NPAP1, NPY5R, NRXN1, PEG3, PLPPR4, RNF216, TSHZ2, ZIC1, ZIM2, ZNF521

Column: mmc1.pdf-1-Squamous_cell_carcinoma
Genes (12): GPR158, HS3ST4, KIF2B, NAV3, PIK3CA, PTEN, RB1, TAS2R1, TMEM132D, TMEM200A, ZIC4, ZNF423

Column: mmc1.pdf-2-Gene1
Genes (22): CDKN2A, KLHL6, LRRC4C, NCKAP5, NF1, NPAP1, NPY5R, PCDH17, PLPPR4, PPP1R3A, RB1, RIMS2, RNF216, RXFP3, SLC8A1, SLITRK4, ST6GAL2, TP53, TP63, ZNF423, ZNF521, ZNF536

Column: mmc1.pdf-2-Gene2
Genes (25): ACKR1, ADGRG4, ARID1A, CDH10, CUL3, ERICH3, FAM135B, FAT3, FBXL7, FGFR1, GRIN2A, GRM8, HTR5A, ITGB3, KCNJ12, KRAS, LRRC66, LRRC7, NF1, NPAP1, PLPPR4, PTCHD4, SPHKAP, TAS2R1, TP53

Column: mmc1.pdf-3-TP53
Genes (11): RP1, SPHKAP, TBX22, TKTL2, TMEM200A, TP53, TP63, USP29, ZNF423, ZNF521, ZNF831

Column: mmc1.pdf-3-GPR158
Genes (12): ANK2, ARID1A, CDH12, CDKN2A, FAM135B, FBXL7, IGSF22, KIT, LRRC7, PLPPR4, PTCHD4, TLR4

Column: mmc1.pdf-4-Unnamed_0
Genes (16): LRRC4C, NF1, NLRP5, NLRP8, PPP1R3A, PTEN, RB1, RNF216, RP1, RXFP3, TBX22, THSD7B, ZNF423, ZNF521, ZNF80, ZNF831

Column: mmc1.pdf-4-Stage_I
Genes (17): ACKR1, CDH7, EPHA10, FAT3, FGFR1, GLCCI1, GRIN2B, GRM8, HTR5A, KCNJ12, KIT, KLHL6, LRRC66, PLPPR4, PTCHD4, USP29, ZNF423

Column: mmc1.pdf-5-Unnamed_0
Genes (17): EPHA10, GRIN2A, KLHL6, NF1, PCDH17, RIMS2, SLC8A1, SPHKAP, ST6GAL2, ST6GALNAC5, TMEM132D, TMEM200A, TP63, TSHZ2, ZNF521, ZNF536, ZNF831

Column: mmc1.pdf-5-Stage_II
Genes (19): AKT1, ANK2, ASTN1, CXCL16, FBXL7, FGFR1, GARIN3, ITGB3, KEAP1, LRRC7, NF1, PCDH17, PIK3CA, PIK3CG, RB1, RIT1, SLC8A1, TLR4, ZIM3

Column: mmc1.pdf-6-Unnamed_0
Genes (13): FGFR1, GPR139, LRRC7, NF1, NPAP1, PIK3CA, PPP1R3A, SLITRK3, TAS2R1, TP53, TP63, ZFPM2, ZNF423

Column: mmc1.pdf-6-Unnamed_2
Genes (12): ADGRG4, ERICH3, FAM135B, FAT3, GPR158, IGSF22, LRRC66, MMP16, NLRP12, NLRP8, SPHKAP, TP53
